Paper: PMC5710884
Source: Rummagene, which extracts columns of genes from supplementary tables. Genes are given as human symbols even where the study used another organism, and not in the table's order.

Column: oncotarget-08-90781.nxml--Gene_name
Caption: PCR data were calculated by the 2(-ΔΔCT) method. Primer sequences are listed in Table **1**  Primer sequences used in quantitative reverse transcription-PCRPARPReverseactive caspase-3Bcl-2MMP-3MMP-9COX-2SOX-9GAPDH
Genes (5): BCL2, GAPDH, MMP3, MMP9, PTGS2
